Paper: PMC12185463
Source: Rummagene, which extracts columns of genes from supplementary tables. Genes are given as human symbols even where the study used another organism, and not in the table's order.

Column: fcell-13-1602240.nxml-TABLE_1-Genes
Genes (6): TCIRG1 PLEKHM1 SNX10 CLCN7 CA2 OSTM1
